Paper: PMC2935410
Source: Rummagene, which extracts columns of genes from supplementary tables. Genes are given as human symbols even where the study used another organism, and not in the table's order.

Column: btq398.nxml--Gene_symbol
Caption: genes were significant in all three methods comprising CD81, PI4KA, CSNK2A1, SLAMF6 and FLT-4 (**Table 2**)  Host factors detected with all three analysis methodsCD81PI4KACSNK2A1SLAMF6FLT4
Genes (5): FLT4, CSNK2A1, CD81, PI4KA, SLAMF6
